Paper: PMC11056044
Source: Rummagene, which extracts columns of genes from supplementary tables. Genes are given as human symbols even where the study used another organism, and not in the table's order.

Column: 12974_2024_3094_MOESM4_ESM.docx-4-Unnamed_0
Genes (9): TNF IFNA1 IL17A IL9 NEFL CCL2 GFAP IL1RN CXCL10
